Paper: PMC8409078
Source: Rummagene, which extracts columns of genes from supplementary tables. Genes are given as human symbols even where the study used another organism, and not in the table's order.

Column: 41392_2021_742_MOESM1_ESM.docx-0-Genes
Caption: protein on IFN signaling, we constructed the expression plasmid of SARS-CoV-2 N (Supplementary Fig. **S1**)  Supplementary material
Genes (8): GAPDH, IFNB1, IL1B, IL6, ISG15, MX1, OAS1, TNF
